Paper: PMC12080584
Source: Rummagene, which extracts columns of genes from supplementary tables. Genes are given as human symbols even where the study used another organism, and not in the table's order.

Column: ijmsv22p2533.nxml-Table_1-id
Genes (9): MAGEA3 TNFAIP2 CXCR4 MUC13 FN1 VCAN COL1A1 COL5A1 PXDN
